Source: Rummagene, which extracts columns of genes from supplementary tables. Genes are given as human symbols even where the study used another organism, and not in the table's order.

Genes (18): CASP1 CASP5 CCR4 CD27 CD40 CXCR3 CXCR4 IL17B IL21 IL6 MAPK11 NLRP3 OSM PYCARD TAB2 TNFSF10 TNFSF13B TNFSF14
Column: viruses-13-01018.pdf-2-CAD_Only

Genes (8): CCL3 CCL4 CHUK CXCR1 LTB NFKBIA PSTPIP1 TXNIP
Column: viruses-13-01018.pdf-2-CAD_and_COVID-19

Genes (18): BCL2L1 BIRC3 CARD6 CASP2 CCL2 CKLF CXCL3 CXCL5 EPOR IL15 IL15RA IL1RN IL20RA IL20RB LTBR TGFB1 TGFB3 TGFBR2
Column: viruses-13-01018.pdf-2-Unnamed_0

Genes (18): CASP4 CASP8 CASP9 CYLD HSP90AA1 HSP90AB1 HSP90B1 IKBKB IKBKG IRAK1 IRAK2 MAPK1 MAPK10 MAPK12 MAPK13 MAPK14 MAPK3 MAPK8
Column: viruses-13-01018.pdf-2-COVID-19_Only

Genes (12): NFKBIB NOD1 PEDS1 RELA SUGT1 TAB1 TAB3 TNFAIP3 TRAF6 TRIP6 TXN UBE2N
Column: viruses-13-01018.pdf-2-Unnamed_1

Paper: PMC8228164
